Paper: PMC3471395
Gene lists read by software from the paper's tables and supplementary files (Rummagene). Names were converted to human gene symbols, whatever the organism studied; row order is not kept.

Column: supp_dds301_dds301supp.docx-0-Gene
Caption: Supplementary Data
Genes (16): LAMA1 MACROD2 DNER SLC22A15 SLC23A2 GALNT14 GUCY1A2 ERG YEATS2 CNTNAP2 CTNND2 ZNF827 ZBTB16 PCDH15 RASSF5 SLC39A11

Column: supp_dds301_dds301supp.docx-1-Gene
Caption: Supplementary Data
Genes (12): SORCS1 LIPG YEATS2 RAC1 TMEM132B PRAMEF12 ERBB4 SYNE2 RPH3AL SLC22A3 CDKAL1 PC

Column: dds301.nxml--Gene
Caption: Exploratory analyses also produce no significant findings after adjusting for multiple testing (Table **3**)  The most associated SNPs from the secondary analyses in the combined sampleSLC22A15RASSF5DNERGALNT14YEATS2ZNF827NONECNTNAP2PCDH15GUCY1A2ZBTB16SLC39A11LAMA1MACROD2CR596518/MACROD2ERG
Genes (14): GALNT14 DNER YEATS2 MACROD2 GUCY1A2 RASSF5 SLC39A11 ERG CNTNAP2 PCDH15 LAMA1 SLC22A15 ZNF827 ZBTB16
